Paper: PMC6780599
Source: Rummagene, which extracts columns of genes from supplementary tables. Genes are given as human symbols even where the study used another organism, and not in the table's order.

Column: insects-10-00288.nxml--G
Caption: and LC50 treatments, respectively, compared to 1:1 in F0 without the treatment of propoxur (**Table 1**)  Effects of prolonged sublethal and lethal exposure to propoxur of Cx. quinquefasciatusF/MF0F1F2F3F4F5F6F7F8F9F10F11F12F13F14F15F16
Genes (10): ATP5PF F10 F11 F12 F2 F3 F5 F7 F8 F9
